Paper: PMC3585009
Source: Rummagene, which extracts columns of genes from supplementary tables. Genes are given as human symbols even where the study used another organism, and not in the table's order.

Column: pgen.1003321.s009.doc-0-Gene
Caption: for the ten genes on four lipid levels, but found no gene-level marginal associations (**Table S5**)  Results of gene-based tests of marginal associations of the ten genes (Table 3) on four lipid levels in ARIC.(DOC)  Click here for additional data file
Genes (10): SMAD3, KDM4A, H3C7, NEDD9, APBB2, MAPK1, HDAC2, RPS6KA2, HDAC1, APP
